Gene lists read by software from the paper's tables and supplementary files (Rummagene). Names were converted to human gene symbols, whatever the organism studied; row order is not kept.

Genes (6): CCND1, GLS, HK2, LDHA, SLC2A1, SLC2A12
Column: 41467_2024_51875_MOESM1_ESM.pdf-3-Primers; 41467_2024_51875_MOESM7_ESM.xlsx-Figure_1e-Unnamed_1; 41467_2024_51875_MOESM7_ESM.xlsx-Figure_4g-Unnamed_1; 41467_2024_51875_MOESM7_ESM.xlsx-Figure_S1i-Unnamed_2; 41467_2024_51875_MOESM7_ESM.xlsx-Figure_S1k-Unnamed_2; and 2 more

Paper: PMC11358145
